Paper: PMC12647489
Source: Rummagene, which extracts columns of genes from supplementary tables. Genes are given as human symbols even where the study used another organism, and not in the table's order.

Column: 12672_2025_Article_4010.nxml-Table_3-Univariate_cox_regression_analysis
Genes (8): CYP7A1, SQLE, ANXA2, EPHX2, ADH4, FABP5, HMGCS2, ACADL

Column: 12672_2025_4010_MOESM1_ESM.csv--marker
Genes (20): COL1A2, JCHAIN, CD163, FCGR2B, ALB, NKG7, CD1C, CD14, COL1A1, CD3E, HNF4A, VWF, KIT, CD68, CD3D, SERPINA1, ACTA2, PECAM1, CD79A, EPCAM

Column: 12672_2025_4010_MOESM2_ESM.csv--Gene_Symbol
Genes (140): GSTM2, CHKA, ABCA1, SCD, SC5D, GLDC, FMO5, LPCAT3, LGALS3, SERPINA12, FADS1, CXCL16, SEC14L2, ERRFI1, GGPS1, MBTPS1, APOB, CPEB2, LDLR, ECH1, MBTPS2, ACACA, SREBF1, SQLE, SCAP, SEMA3B, STX5, TTC39B, FDPS, PRKAA1, S100A11, ACSL1, HMGCS1, ELOVL3, ERLIN1, LSS, PPARG, CYP27A1, DGKQ, MYLIP, PCYT2, ACADL, TP53INP1, DGAT2, CLU, EBP, LGMN, PMVK, CH25H, SOAT1, MAL2, ACOT2, DHCR7, MSMO1, CTNNB1, ACTG1, CYP7A1, ANXA13, FABP5, NFYC, ATF3, AVPR1A, IDI1, NFYB, TNFRSF12A, ALDOC, GPAM, ACAT2, RAN, NR1H3, CES1, NIBAN1, GNB3, ATXN2, ACSS2, SREBF2, ABCA2, NR1H4, NFYA, HSD17B7, TM7SF2, FDFT1, ALCAM, LPL, ACSL3, ERLIN2, ACADVL, ACACB, ATF5, SOD1, GPX8, PLAUR, ARV1, HMGCR, ELOVL6, HMGCS2, TRIB3, MVD, ABCG1, FADS2, KPNB1, GNAI1, LRP6, ANTXR2, NR1H2, JAG1, CD9, NFIL3, CYP51A1, ELOVL5, ADH4, LBR, ETHE1, NSDHL, GUSB, MVK, TMEM97, IDI2, FASN, PLPP6, CBS, LDLRAP1, DHCR24, PNRC1, FBXO6, ELOVL4, FGF1, EPHX2, PLSCR1, SOAT2, SP1, APOE, CYP46A1, STARD4, ELOVL2, ANXA5, PCSK9, ANXA2, ACSL4, PDK3
